Source: Rummagene, which extracts columns of genes from supplementary tables. Genes are given as human symbols even where the study used another organism, and not in the table's order.

Genes (10): ABCG2 EID3 GAPDH GRB2 MYC NANOG PDGFRA POU5F1 VEGFA VEGFC
Column: OMCL2022-5941562.nxml--Gene
Caption: previously reported [24]. Total RNA was prepared and detected. The primers are shown in **Table 1**EID3POU5F1ABCG2NANOGGRB2VEGFAVEGFCPDGFRAMYCGAPDH

Paper: PMC9441394
